Paper: PMC10889157
Gene lists read by software from the paper's tables and supplementary files (Rummagene). Names were converted to human gene symbols, whatever the organism studied; row order is not kept.

Column: ijms-25-02159.nxml-Table_2-Gene
Genes (5): GAPDH, PRDX2, CAT, GPX1, SOD1
